Paper: PMC9561855 (part 2 of 3)
Source: Rummagene, which extracts columns of genes from supplementary tables. Genes are given as human symbols even where the study used another organism, and not in the table's order.

Column: mbc-33-ar62-s007.xlsx-Run7-Gene_Symbol; mbc-33-ar62-s007.xlsx-All_Genes-Run_7
Caption: Click here for additional data file
Genes (1348): SNX9 RNF41 PIN4 LAMTOR1 CCDC167 USP54 CACYBP CAD ARFGAP2 THOC1 VPS25 PRDX2 PBXIP1 TUFM CLASP2 BANF1 FAF2 TMEM33 SEC16A PSMA3 NUP188 IPO9 HRNR AKAP8L EIF4G2 FARSB CLPX MTCH1 C1orf198 HDDC2 GLIPR2 FLOT2 CTTN OSBPL8 MYO18A MTHFD1 MED12 KRT17 ZCCHC12 SLC25A6 MIF PSME2 PLOD1 RPN2 SPTBN1 RGPD1 DMAP1 CAND1 PSMC4 TBC1D9B TWF1 FSCN1 ARF5 PCMT1 MYH14 EIF3D CUL5 TOMM34 RPS18 ACTR1A DNAJC10 RPS14 COQ9 LYPLA2 KRT77 SPAG9 EIF2A GPR180 ALDH18A1 RO60 PDIA4 PRC1 NUBP2 PSMC1 DCLK2 TIPIN ATP5F1C RPS2 MRPL9 FMNL2 CCT3 ANXA6 DNAJA2 KPRP GTF2I GNL2 RPN1 DNAJB1 KIF5B TMEM209 NCAPD2 TTK ACTN4 PDIA6 HGS GALNT2 COG6 PPIC UQCRH HYPK PLCG1 BCLAF1 HTT LTA4H PRKAR2A ACIN1 FAM168B PIP4K2C TRIOBP UCHL3 HSPA8 PSMD2 CIAO1 NDUFS8 PPP1R9B YTHDF3 COPG1 MTFP1 PGRMC1 MYH10 SEC13 MRPS17 SEC61A1 COTL1 HNRNPH3 FKBP3 TFIP11 RPSA DNAJB6 SFPQ IFT27 YWHAE MCM3 ERCC4 JMJD4 TOR1AIP1 ARPC1A HSPA4L COPB2 NUP210 NOL11 ALDOA STUB1 ALDH3A2 LUZP1 DBNL LETM1 SDAD1 NUCLEOLIN DPM3 PDCD5 BAG3 EIF2B2 PSMC5 CDKN2A HNRNPA2B1 IST1 AP2B1 UQCRFS1 PPP4R2 PHGDH EIF5 PLEKHJ1 TSR1 SLC16A1 RAD23A TADA3 GMPPB PLEC NHERF2 SCO2 ALDH9A1 UBE2C LMNB1 HNRNPM ABCD3 RAP1GDS1 PSMA6 UQCRC1 RBBP7 PRPF19 ORC4 CDC45 NARS1 MAP7 FLNB PRRC2A TSPAN13 CLTC CDC5L EEF1A2 TRIM33 EIF3E CD276 YWHAG DDX24 SRP54 PGM2 ABCE1 HSDL2 TPM1 RPL6 SLC35B2 CALD1 MCM5 COPS2 POLR1C DENR TPR UBR4 SLIRP STX4 VBP1 FEZ2 BRI3BP RBM12 AKAP5 CENPM SPNS1 RPS28 EMC2 NUDT1 HSPA12A DNAJC7 PRPF6 MYO5C EIF4H SNX6 SLC43A2 UBE2V2 CUL4B PCBP2 RRAS2 GTF2F1 COX4I1 PCM1 PABPC3 KHDRBS1 HNRNPR UBA2 PLOD2 EFHD2 USO1 ARFGEF2 TEX264 THOP1 COMMD1 ZC3H4 ATOX1 SFT2D2 RPAP2 SNRPA1 ARHGEF2 APMAP TRAPPC6B RBM34 HS2ST1 HTATSF1 LONP1 MRPS26 SH3GLB1 DHCR7 CDV3 UBR5 COPB1 STXBP6 NUP160 TOM1L2 ATP6V0D1 RPL28 FXR1 DDX46 IGF2BP1 SNW1 LARP4B RPL19 SAFB WDR6 GTPBP4 CCDC124 SYMPK SZRD1 TSNAX ITGA2 CLCN7 MAPRE1 DCD CD99 SLC39A10 TMED2 AP1S1 DCTN1 CDC50A CCDC8 AHSA1 PI4KA SEPTIN9 AARS2 TMEM123 IPO4 SGTB C11orf58 HLA-B SIPA1L1 ADRM1 SMARCE1 PDCL3 ARHGAP11A OSBPL11 PANK4 PPM1G CCDC47 EIF3M TCEA1 RABEP1 IRAK1 HNRNPA0 TBCB SIGMAR1 EXOC8 ZC3H11A GAA HM13 CTNND1 YWHAB RPS7 STX18 AKAP12 MXRA7 NCDN IPO5 DNAJA3 CLTA SPTAN1 SIX5 GALNT1 ZWINT PPP1R12A HEXB FECH ITPA LMNA ACP2 THRAP3 COX11 CNBP RPAP1 SMC6 PRDX5 PHLDB2 KDM5B PAFAH1B3 KAZN SRP72 CCT4 STAU1 COG2 PDCD2 AURKB TMA7 DSG2 EIF2B3 UBAP2L APRT KRT1 LAP3 H2BC21 SLC25A20 STOM SRRT SGTA SERINC1 EIF3B CASK RRBP1 BCL7A RAD23B HNRNPD DPYSL5 POLE4 TUBA1C PFN2 ATP5F1D SF3B3 PHB1 HSPA5 SMC4 CHMP6 DAP3 MTFR1 RPS27L SLC25A1 NCSTN PSMD1 GNS LRPPRC PGP IPO8 PDS5B MYPOP SNRPE CSE1L KLC4 NUFIP2 SCAMP2 PIAS1 VIM MRPS14 EHBP1 RPL37 CNOT1 STMN1 ZNG1A GNG5 DNAJB11 RPL8 AIF1L LRRC59 ZNF143 SIPA1L3 MMS19 COPE NONO NOP9 FAM133B ZNF706 DIABLO NACA ATP1A1 DIDO1 RNF114 VPS26A RBM15 RABGGTA PPP1CA SAMHD1 TJP1 PTMA SRI ANKLE2 SLC25A12 TAF6L ATP6V1G1 SLC1A5 EZR RRP1 DAD1 TMEM245 RCC2 MT-CO2 PPP6R3 LAMTOR2 RRP15 CCT2 PAG1 XPR1 POTEF UQCRB RPL22 PGAM5 COPS5 B3GAT3 TIMCC GMDS PLEKHO1 KCTD3 SDF4 TGOLN2 MTARC1 TALDO1 OCIAD1 TAF9 AVEN EIF2S1 PSMC2 RFX1 ARHGAP17 POLR2H ANXA5 SCRIB CHTF18 FASTKD4 ALDH1B1 CAPZB ACTR3 LARS1 HCFC1 AKAP1 XPO5 DHX9 HYOU1 KDELR3 RPS19 FBN2 SOAT1 SRSF2 OGFR HSPE1 RPL17 EIF3A CWF19L1 GINS4 ANXA11 RNASEH2A PNO1 MRPS34 RRP12 FLNA LZTS2 FPGS EIF4B ALG1 CCDC50 TIMM44 TACC3 NUMA1 GPHN UBE2K ROCK1 TLN1 KRT16 H2AX CFTR SPTLC1 LIN7C CLTB GLUD1 NAA15 EIF4EBP1 MAP4 BZW1 CDIPT BSG PARP1 IPO7 NSF RFC1 XRN2 PRRC2C SNAP23 TAF11 LARP1 RBM45 ERMP1 MYO9B SPECC1L CTPS1 LYN PFAS NMT1 HSP90AB1 CNOT2 GPS1 PSME3 CTNNB1 TCOF1 TRAP1 NUDC TARDBP PPP2CB AZGP1 BRF2 H2BC1 SF3B2 KRT13 PDCD6IP SYNJ2BP CHMP5 FLII SSBP1 MTX1 MNAT1 EGLN1 NSFL1C RANBP2 BAG2 POR TBL3 PKMYT1 DNAJB14 CADM1 RPL26 SLC25A11 MKLN1 EMD HNRNPA3 RNF20 LEMD3 MYL6 RAP2C GMPPA SLC3A2 DCTN2 NPEPPS HNRNPL NCBP1 SARM1 NDUFV2 MYO6 RPL34 ESRRA TIMM23 DCUN1D3 MBD3 PSMA1 PSPC1 IARS1 IGBP1 FAM89A RNF126 CUL3 IGF2BP2 PSMA7 PPP2R1B EDC4 RANBP1 DDT KRT18 CDC42BPA PPP1R12C WIZ MMAB CLASP1 SFXN1 ATP6V0A2 CAMKV ARPC4 RPL27A NUP153 THYN1 NUP93 CXADR EEF2 DNAJB12 NUP35 BIRC5 SMARCB1 MCM7 DDX41 NFX1 UCK2 RAB6A PPP1R9A EPB41L2 CALR TAB2 DST CDKN2C MRPL38 PDHB TPM2 ARG1 BID ATP5F1A DIS3 PLRG1 TRMT112 VPS4A PSMD6 LYAR ABCB8 EIF3CL ABCF1 PCNA SYNGR1 PEX5 SRSF6 ATP6V1H YBX1 GLA MPRIP BTAF1 BTF3L4 PSMD7 TXN TRAK2 HSPA4 RARS1 SKIC2 PAPOLA LARP4 LRPAP1 SERBP1 NUMB NOL12 DOCK7 BAX GIPC1 TIMP3 PGK1 CMTM4 SNRPF GLRX RECQL4 TPGS1 TP53RK C3orf38 PALM PRPF40A ANAPC5 FIP1L1 RGS19 RAB21 ECHDC1 GNAZ EIF3K ACTB HSP90AA1 DYNC1H1 COPS4 SRXN1 PSMG1 VCP NDRG1 PEX14 GPN1 TAF10 RBX1 PDAP1 TIMM50 TOM1 RP2 WWP2 KHSRP RPS20 LZTFL1 CDKN2AIP IGF2R APOE HSPD1 MYO1C DAAM1 TTLL12 ATP6AP1 RPL3 ATP2B1 VWA8 CDK1 MED22 NUP98 PHPT1 UBE2M MAGED2 SDHB ZNF511 ATIC RPS4Y2 MYO5A OXA1L KTN1 STXBP2 MRPL12 DOCK6 CTNNA1 CCNY SMC1A HNRNPC EXT2 SSB AMOT RFC4 REEP4 RPL23 RAB11A KRT10 CRKL DDX18 BRD8 UBXN4 CASC3 FDFT1 CCDC137 DHCR24 NAA10 NHERF1 RPL24 TCERG1 PPP1R12B SNRNP200 CD63 RHBDD2 PCYT1A CDK5 MAN1A1 HADHB TOMM7 ALPL DDX5 ATXN2L PTBP1 BCAR1 PUS1 ARMC9 RAP1B LIMA1 NOLC1 PSMD12 PRKCSH PFDN4 EPB41 UBTD2 UBAC2 DBN1 GOLIM4 CSNK1G3 PKM UBA52 PPID BAG6 NAPA WTAP HNRNPK CYB5B TLE1 TNRC6B CLPB MTA2 ZNF598 PSMD13 RPL15 SMTN AP2M1 DNM2 SPCS3 RPS3A FASN HARS1 SYNE2 C1orf21 SSR3 EEF1G DDX3X SRSF3 PKN2 RPL13A CBFB LSM5 VDAC2 SOD1 VDAC1 TIA1 SNAP47 TSC22D1 PPIH CHORDC1 MDH1 HSPA9 RANGAP1 RPL13 CCT6A ACACA NCOA5 PAM16 RPS5 TARS2 CTNNBL1 MDN1 KRT8 UNC45A TRIP13 NCKIPSD PACSIN3 TIMMDC1 LSM6 MRPS16 NAP1L4 HMGN2 TSR3 KRR1 PRDX3 POLE3 HELZ ARMCX3 RCOR1 LSM1 DTD1 IRS4 TUBB2A COMT HADHA ACOT9 MCM6 RBM17 ZMPSTE24 TCP1 RPL21 PNN PAWR PCBP1 GNAI1 RBM3 NEXN RBMX GEMIN5 TRIM21 FUNDC2 TBCA FMR1 DDX21 PFDN2 AIG1 ZNF503 MAPK3 GNAI3 GNG12 SRRM2 TXNDC9 SPC24 KRT80 RPL22L1 CKAP4 UBL7 RPL31 PM20D2 KCMF1 TPI1 NCBP2 TPM3 PRAF2 RPS25 ZDHHC5 HLTF GIGYF2 ENAH EMC4 NCAPH SEPTIN7 IDH3B CHMP1A NCAPG PEA15 PSMB7 RAB11FIP1 PIK3R1 PSMD11 PRDX1 NCS1 MLF2 ARFIP1 MCM2 SAAL1 MMGT1 HK2 PCBD1 SLC66A1 SCFD1 VPS4B NHS CSTF2 H1-10 RAB4A TP53BP1 DDX28 CWC15 ABCF2 MTHFD2L PVR CDK12 CUL2 SLC7A5 DCTPP1 XPO7 HEATR1 RPA1 TSG101 HMOX1 ATP5IF1 FUBP1 TMEM101 USP9X YARS1 RFC3 APOL2 HNRNPUL1 UBL4A RPS9 CMTM6 NOC4L PSMC3 CCT7 NUP205 ZCCHC8 GAK EIF3H PML CTBP2 CPNE1 MKRN2 CLPP NDUFA7 MYO5B AFG2B BCAS2 BZW2 SRSF1 NDUFB11 FARSA LCP1 EIF3I RABGGTB BCAP31 AP1S2 GAP43 ATP2A2 TXLNG IQGAP1 TM9SF3 DNAJC9 PSMD9 MTDH USP24 SEC11C WARS1 MRPS2 SEC22B GALE ADSL LRRFIP2 TAF15 GTF3C2 PRNP LBR UBTD1 ARPC3 TMEM115 RPS3 CHCHD3 HYCC2 KPNA2 TMCO1 HUWE1 DLST ITPRID2 RAB14 DSG1 NUP50 PPP2R5D KDM1A FASTKD2 ENO1 SRSF4 MPST EIF3G GOLM1 DNM1L MRPL14 KRT9 SUB1 EIF4A3 GRPEL1 GNL3 GOLT1B CGN CDC6 LPCAT1 TPM4 ARL6IP1 PNPT1 GOLPH3 XRCC5 RDH13 RALA RAVER1 LDHA UBQLN1 TMEM119 FN3KRP NASP ATP5MG ATP6V0A1 ABLIM1 SNRNP70 EFTUD2 EFR3A DDX20 C8orf33 RALB TTC1 DNAJA1 GNB1 AP2S1 ATP5ME TOMM20 NDUFAF3 BYSL PITPNA JUP TNPO1 PTGES2 ALDH16A1 FARP1 PELO ADAR SNRNP40 NEFM EMC8 P4HB CYP51A1 SMU1 RACGAP1 GSK3B GAS2L3 GTF3C1 ILF3 RPS6 TRIP12 PSMC6 ZC3H18 DDX39B PLXDC2 ESYT1 GPC4 TRAPPC3 PHF6 CD2AP GALK1 MRI1 EPRS1 PSMD3 CASP3 IMMT YWHAZ ATXN10 FABP5 SCO1 METTL15 UBE2NL PSEN1 HNRNPAB TECR HSPH1 LARS2 PITPNB DDB1 CNTN1 CPVL PTOV1 ATP5MC1 SKIC3 YWHAH HSPB1 RPS13 MOGS SNRPB2 KRT78 RBP1 CNP ZW10 CAPZA1 OCLN CAMKMT ARID3B PPP2R2C EIF6 MYH9 MYO1E TMX2 CDK9 SMS TPD52L2 LMNB2 ACSL4 USP5 TOLLIP PA2G4 GLMN HSD17B10 TSN CDC7 PKP2 RPL10A NDUFB6 ANXA7 VASP CNN3 RFC5 RALY CCT8 MARCKSL1 TRIM28 SLC6A15 SYAP1 FLOT1 PSME3IP1 NR2F1 EPS15L1 UACA PPP3CA ACSL3 TCEAL4 MRPS18B AGK LYPLA1 SAR1A FKBP4 YWHAQ RPL36AL LIMCH1 DSTN MCAM ACLY AIFM1 GDI2 MATR3 CDH2 NEFL STIP1 SMC2 TOMM40 NDUFS1 HADH USP39 TSLIG2 LMO7 NUDCD3 CEP170 PRKAA1 JAM3 EIF4G1 ARHGAP39 DACH1 HAX1 COPG2 MRPS31 UBA1 KRT5 ATAD3A AASS PPIF DDA1 AUP1 ACADVL BPHL CDC23 PCDH7 CPD RAI14 EIF4A1 MDC1 TXNDC5 TUBA1A EXOC4 TMOD3 SKP1 BCR TFRC PAICS PDCD2L BIN2 GADD45GIP1 RAB5C TSFM SF3A1 PSMB6 RPS16 HDGF UBE2B VCL APEX1 ACTR2 STOML2 SEPHS2 TEX10 PHB2 CANX GEMIN4 NOMO2 CALML5 GNAS SNAP29 TSC2 MOB4 EMC10 KRT2 COPA RUVBL1 GOLGA5 RAB7A NCAPH2 VDAC3 NSUN2 UBE2R2 PPP1CC MORF4L2 DSP UBFD1 FH SLC61A1 MYO1D PDS5A TSSC4 LRCH3 PDHA1 HSP90B1 MRPL21 SMC3 CDC37 COPS8 RPS21 RBM4B PPIA EPB41L3 FYN NUP54 PRKDC QPCTL LMAN2 THOC2 PTDSS2 RPL32 BASP1 SMARCA4 PSMB1 SRSF5 LMAN1 DARS1 MYO1B SRSF9 PUF60 CCT5 TSEN34 LAGE3 HNRNPA1 EFHD1 KARS1 KRT6A SLX9 DEK CAP1 EXOSC1 OSTM1 BUB1B SPECC1 SVIL PPP2R1A XRCC6 ADI1 IL17RA CDK2 RCN1 UBXN1 COIL CDS2 RSL1D1 MARCKS CHMP2A M6PR RUVBL2

Column: mbc-33-ar62-s007.xlsx-Run8-Gene_Symbol; mbc-33-ar62-s007.xlsx-All_Genes-Run_8
Caption: Click here for additional data file
Genes (2056): STX18 LASP1 GNA11 ACIN1 MRPS27 RUVBL2 ARL6IP5 PRPSAP2 SEC61A1 BASP1 LIG1 LRPAP1 KIF13B CUL5 APOO ACTB AMOT CERS6 DHCR24 COMMD1 TRIP13 PPIL3 TEX264 EIF3H PSPC1 DDX28 PSME2 TMEM11 ARHGEF2 PFAS OBI1 IDH3A TMEM223 SERPINA12 SEPHS1 RPS19BP1 COG7 CD2BP2 SACK1G GLG1 AP3M1 KCTD9 SAMHD1 ALOXE3 CNOT3 NOP14 EXOC1 TPI1 PSMG2 ANXA1 XPO1 RANGAP1 NAE1 GRPEL1 EMC7 STXBP6 PPAT RAI14 MCM3 ARID1A DCTPP1 AP2S1 RABGGTB BAG6 RHEB CHST14 TECR UBTF RHBDD2 SMIM7 PIK3C2A PRAF2 ZC3H11A CAPRIN1 YWHAH EXOC8 EPPK1 HAUS8 EIF2A DPM3 HEATR3 GNL3 SMC4 DHX9 PCK2 DCTN5 HSPD1 HAT1 TMEM126A SPTBN1 DNAJB14 SF1 RHOC TMEM230 MTREX ECD TMEM209 MYH14 CCNB2 ILKAP POLD1 CCS FLOT1 RPUSD1 PSMA4 PIN4 NT5DC2 BRCC3 MRPL54 PFN1 CCDC8 ECM1 SERPINB4 NEK7 IPO8 CASP14 HMOX2 LAMTOR2 CCT8 UCK2 SLC1A5 TACO1 CTNNA1 GNG12 PGRMC2 NUDCD3 CCDC124 YWHAG IGF2BP2 ANTKMT UPF1 IPO7 ASPH PHF6 CLTB C9orf40 IDH1 HSPA8 CYB5R1 IPO4 ADARB2 COG2 LRCH3 ARHGAP8 ZC3H4 KRT78 TIMM50 OS9 PSMB6 DYNC1I2 CCDC47 DYNC1H1 NXN TCERG1 GMDS ERLIN1 VBP1 RPL32 SDF4 ELAC2 NDRG1 STX5 RPS21 RPS12 HP1BP3 CCSAP TRAP1 VTI1A PRDX2 UBE2C PNKD TRABD EIF2B2 ACOT9 RPL14 SCAND1 MRI1 FTL COPZ1 RAB5A NKAPL SNRPD2 SRM KTN1 ERGIC3 NPM1 PCBP2 MMGT1 LDHA PDHA1 LDHB ZNF24 MRPL41 JMJD4 PLEC IST1 ATP5MG CDK4 KPNA1 TBL3 MRPL49 HSP90AA1 MTARC1 GAPVD1 CDC73 GID8 IPO9 SDAD1 CLPB ATL2 MRPL37 RNF40 PFN2 RAB9A THRAP3 RAB13 POLE4 LARS2 PPP1R12B PRRC2B GSTP1 CCT7 PANK4 PRDX1 API5 TMED5 SEC61B ORC2 CTPS2 EDF1 SAMD11 UPF3B PIN1 FAM162A CLPP SRSF2 TACC1 PIK3R4 DRG1 PFKL EXOSC2 NTMT1 NUCLEOLIN TAB2 BUB1B APEH AKAP12 KRT71 DDOST ANKRD31 MSH2 LCLAT1 ALDH1B1 LSM6 RAD18 MYH9 VARS2 RGS16 PGM2L1 RRS1 PLRG1 PPIB AMACR LETM1 ARPC3 NSDHL RAP1B PSMB1 COPA PPA1 SBDS IDH3B GOLM1 THEM6 MAPRE2 TAB1 CNN3 TOR1AIP2 CAPZA1 DDX39B PGP SUB1 HDGF RPL22L1 SYAP1 RPLP0 MAVS NCKIPSD TGM3 METTL13 FLOT2 ABCB7 CPSF1 EIF3G CAPZB NDUFAF3 RGS10 LTBP1 CMTM6 YOD1 DDX3X OTUB1 EARS2 SCAMP1 CENPM NDUFAF2 CSDE1 RHOA C19orf25 BCAP31 CLCN7 RBM15 PLD3 SRSF9 MTFP1 UBE2S LRRFIP1 APMAP PARD3 MAD1L1 UFL1 MIS12 OXSR1 SLC25A6 ABHD14B HARS1 MRPS34 SEC23B CAND1 MFAP1 EXOSC6 UBE2M DDX17 GLRX3 EIF3A MLEC RAB18 BRI3BP PRRC2A MYL6 SET ATP6V0D1 ZNF706 GHDC LPCAT1 PHAX EIF2D COX5A SERBP1 LRRC41 EIF4A1 FKBP10 KRT14 STX7 U2SURP ZNHIT2 CTNND1 GGA2 RBM7 CCT5 SFXN1 SRP72 MORF4L1 SNRNP200 PCYOX1 CDKN2AIP HSPB1 LUC7L ILK RPS6KA3 IARS2 XPO6 ACOT7 EHD1 TUBG1 EIF4H UBAP2L RBBP6 GTPBP4 AKAP8 TLE1 NFS1 HNRNPC ARL15 PRPF19 VAT1 PPP6R1 VDAC3 PPP1R12A IFT27 GPN1 PDIA6 UBE2J1 CCT3 ALDH2 DACH1 MAP7D3 IFT74 APOE PPP2R5D LSM2 YARS1 NDUFV2 ITPA PEF1 CDC26 YWHAB RSU1 ARCN1 ATP6V1D ANXA5 SNAP23 RBM34 DDX1 CALML3 SUPV3L1 VDAC2 PSAT1 SRP68 ANAPC16 VCP NCAPG PPP4R2 TP53RK CTTN CYSTM1 FLNA PIP TMOD3 ATP6AP1 FARSA TFRC SORT1 EHD4 AP2M1 FEN1 CRKL NHERF1 PKN2 SIGMAR1 HSD17B12 RPS18 EPB41L3 OAT ACLY ARL3 MRPL24 TUBA1A EMC1 BAG3 SARNP LAP3 EXOSC5 HSD17B4 EEF1E1 FKBP2 RPS14 MRPS23 POLDIP3 TUBB4A ANP32A ACTR2 TBC1D4 SSB CCT6A MRPS14 RBFOX2 HIP1R TMEM9 RPS9 RPL31 SSR3 DCD SCAMP2 RPS4X IK LARP1 SPNS1 DNAJC12 ARID3A HSD17B7 NMD3 DLST GRB2 ETFB ERMP1 CALR IARS1 B3GAT3 BAG2 MAP2K3 PRKDC HNRNPA2B1 CHCHD6 IGF2BP1 AARS1 LYRM7 TNPO2 SDE2 BZW1 SNRPD1 DYNC1LI2 AMFR NIPSNAP1 TRIQK TIMM23 CTPS1 ATP2A2 ENO1 GGCT NDUFB9 AK1 POLR2E ERAL1 PRKAR2A USP5 CEP164 CHP1 RPL38 MCMBP HELLS PSMD8 FGA ACADM DNAJC3 RRBP1 LRRC47 ETFA NUB1 RPRD1B RBM27 MARCKSL1 RABL3 SMTN ARMC6 MAN1A2 TCOF1 CRNKL1 FAM168A SNRPF MED22 PHB1 DCUN1D4 KRT16 QSOX2 ALG1 SNX5 DMD DENR ZNF622 PDCD4 AMPD2 PKMYT1 CLPTM1 SNRPD3 C17orf75 TRA2B SEPTIN9 NOP58 SF3B1 AARS2 SPTAN1 SPCS2 KRT9 NCCRP1 PRKCD SAFB2 UBR4 EMD PPP2R1A TNIP2 PRPF4 WRNIP1 HDAC2 PARP1 RPS11 NCAPG2 KIF2A CETN2 FDXR CYB5B POLR1G SNX27 CAP1 BAG5 SLC25A13 AKAP1 MAD2L1 SLC27A4 SYNGR2 UQCRC2 CKAP4 MAP2K2 VPS53 WDR11 RPS19 RDX AAMP METTL15 STOML2 NASP GNAI1 MCM7 PFDN6 OGT TGOLN2 SSR4 RPS7 YBX1 PGRMC1 RPS6KB2 GMPPA RLIM CSTF3 NME6 PSMD11 RFC1 NUP160 NAPA PDS5A MRPS25 SLC35E1 TRIM28 FAM120A RPS20 MED8 GFM1 ACTR1A CNOT4 NUDT1 RPL23 RPL7 KIFAP3 UMPS RNPS1 TAF10 CYP20A1 CDK5 IMPA1 STIP1 ALDOA SRRM2 ASPDH NEFL PSMA7 NAA15 PELP1 PSMC6 QNG1 ECI2 GPATCH4 KLC2 IRF2BP2 IFT81 GTPBP3 TSFM MAP7 VPS45 HSPA5 LMO7 HACL1 TARS1 MSH3 GAR1 RNF113A SOD1 HDDC2 VCL TKT ACOT8 POLR2B ATP5PD VMA22 POLE3 HMGA1 SRA1 TRAPPC1 GINS2 AZGP1 NUP107 TUFM MRPS22 KPNB1 PA2G4 SH3GL1 MRPL2 NRAS HSPA2 FMR1 IDH2 GMPS PPT1 CD63 CDKN2A RPL10 PKM CDC7 PSMC3 AKAP8L DNAJC9 EIF1 RP9 CDC123 MYO9B SCAMP3 LUC7L2 MBD3 ATG4B CRTC3 GTF2I EXOC4 ARHGDIA NUP50 HM13 ASNS REEP4 C1QBP NUP133 EIF4B RHOG PARK7 KRT10 SDHB LONP1 HINT1 ABCE1 EIF5A RRAS2 ZC3H15 MYO6 KARS1 COASY SUN2 PSME3 UQCC5 NCAPD2 RPL21 RPS25 ABRACL SF3B4 ZNHIT3 RPL23A EMC4 TPD52L1 ATP6AP2 MRPL14 DHX30 STT3A CDC5L MIA3 MIF PGK1 GALK1 TRAFD1 DDX5 HAGH NOSIP MRPL9 FECH CTAGE8 ALDH18A1 NUP88 COA8 MAGT1 YTHDF3 ANXA6 UCHL5 ASB6 STAT3 FARSB MRPS18B DIS3 TEX10 SRSF5 SKIC8 ARIH2 SSRP1 XPOT ACADSB MTDH EXOC7 H2AC20 MRPL16 SPECC1L FHL2 DUT AP2A1 UBQLN1 IPO5 FOXRED1 STOM SEC22B TPM4 SEPTIN11 ENSA CLASP1 CPSF3 HTRA2 OCLN DAP3 EPB41L2 BCAR1 NDUFS1 PPP6C DNAJA2 RAB5B MTFR1 DSG2 PDAP1 MRPL47 SREK1IP1 UCN NONO PCMT1 OSBPL8 TUBGCP2 IMP3 KPNA2 EBNA1BP2 SCRIB MRPS2 MTG1 HSP90B1 COPB2 LARP4B ATP5F1D ACAA1 DPM1 SLC7A5 PLS3 EIF4G2 PPM1A OGFR RAB27A DBNL RNF41 YIPF5 EFTUD2 RNH1 TARS2 SAR1A DEK TSPAN13 FH AHNAK LYAR PTDSS2 ATG3 DNPEP PRDX6 STX17 TCEA1 ALG6 SNX1 EFHD2 LIMCH1 MYL6B NHLRC2 WTAP PAWR IRAK1 RPSA ARFIP1 HDLBP MARCKS LATS1 RRP12 LMNB2 DUSP3 TMEM109 YWHAQ RPL26 ESRRA TLN1 KRT5 NSFL1C CALD1 RHOB DPYSL3 MDH2 MCM2 STAU1 DLAT MRPL38 EIF6 EIF3M GPKOW SNX18 COMMD9 POLR1C ARMC9 TSEN34 RBM42 RPS10 PPP5C RRAGA CUX1 HEXIM1 RNF2 GCLM MMAB DTYMK PSMD9 SDHA CYRIB RPS5 ACACA PPP1R13L NAA10 CLNS1A SLC25A11 WDR70 RAB11A RIOK1 COPB1 IMPDH2 PPP1CA SKP1 TFIP11 SMARCC2 CIRBP S100A14 PPFIA3 MAPK1 QPCTL ESYT1 XPNPEP3 MAX SAFB BAK1 PSMC1 POF1B NCLN YWHAE NOP2 TTLL12 SRP54 PIP4K2B CMPK1 PLIN3 MAN1B1 MRPL4 EDC4 TSPYL1 P4HA1 SAP30BP PPP3CA SPTLC1 LANCL2 MAGED2 AMDHD2 ZIC3 MRPL23 PNN NCBP2 RPL30 NAT10 PRPF8 MRPS31 PSMC5 EIF3K DIMT1 BNIP1 PFDN4 ALKBH4 TMX2 L3HYPDH CDKN2C NPRL2 COMT PLS1 CBLL1 EEF1D YARS2 NKRF LRRC40 GNAI3 HADHA LEMD3 UBAC2 KIF5B GNPAT HNRNPA3 CDC37 LRATD2 SCYL1 DISC1 GSK3B PGD SNRPG TIA1 DBN1 ORC4 NUP98 MRPL10 IGF2BP3 HSPA4L UQCRH PSMD14 ZRANB2 GEMIN4 TUBA4A PPIL1 SIGLEC16 CPSF6 PKP1 XRCC6 RRM1 VAPB PPP1CC ALB STRBP KAZN JUP LARS1 SSR1 KPRP LIMA1 BUB3 CCT4 CDK9 PMPCB TRAPPC3 YY1 STRAP ARG1 GPRIN1 PPID CHTF18 TPD52L2 LAMP2 RAB7A RAD50 DIABLO HSPA4 SRSF4 PES1 SHMT2 MTX1 POLR3A SNX2 MYO1B MRPL18 G3BP2 CCDC137 CNPY2 ZMAT2 NUBPL BFSP2 TSNAX POP7 NOP56 LRRC59 ZMPSTE24 TXN USO1 NDUFA10 TMEM115 ATG9A DSP RBBP7 C8orf33 CBY3 ZCCHC3 RGPD4 LRPPRC RPL4 EEF2 FAM91A1 SCFD1 GOLPH3L VTN CLTC S100A11 NDUFS7 ECPAS MRPL22 HMBS ATP5F1C GTPBP8 USP9X PSMD13 SRRM1 RPL7L1 UGDH PLAA RCN1 MAGOH TWF1 DNAJB1 AP3S1 SPR TM9SF2 ATL3 HLA-C ZNF703 SHPK GPR180 LRRFIP2 ARL2 EIF2B5 KRT1 FASN AAR2 TERF2IP MCM6 SGTA KHDRBS3 SMC2 APOL2 BTAF1 DDX41 PTPN1 RPS3 LEMD2 APRT PPM1G GANAB MPC1 RBMX NDUFB4 TTC19 TST EEF1B2 CTBP2 FKBP1A OSTM1 NEFM ATAD3A PTGES2 TADA3 HBB SMPD4 SLC30A7 HOOK3 MFSD1 PDIA3 UBL4A SPECC1 HSPA9 QKI PRPF40A CHLSN KIF5C TOR1AIP1 TIMM44 COX6C SCO2 PABPN1 SH3GLB1 PABPC1 FUBP3 CAPZA2 DDX19B ACTBL2 PYGL CGGBP1 NACAD MRPL19 YBEY EYA3 M6PR HMGN5 RRM2 ACAD9 RNASEH2A NUP35 CERS2 MCU ATP1B3 PDXP ITPRIPL2 NEDD8 LTV1 SPCS3 CSE1L HNRNPUL1 HNRNPK ABCF2 RAB2B GNL2 PANK2 MRPL43 BSG SFPQ APEX1 OCIAD1 SEC16A MFN2 GPI ATP1A1 MRPL44 ABHD10 TNRC6B HNRNPR ABHD11 CHTOP ACTN4 BCL7A FHAD1 ZC3HAV1L SLX9 FUBP1 RCN2 GLB1 BCR KRT73 ADSS2 GATA4 FAF2 SLC25A24 ADD2 RPL35A BYSL HNRNPL TRIM21 NDUFS4 CCDC12 ALCAM NUP205 PLK1 RFC4 PABPC4 NSF SMARCA5 EEF1G USP10 PHGDH HNRNPU DHX15 RPL13 ZWINT MAT2A PDIA4 H2AZ2 GINS4 HNRNPM YME1L1 EIF3J VIM AFG2A SLC16A1 ABHD12 ETFDH ARHGEF1 ATP6V1A SLC2A1 AAAS RANBP9 PAM16 MMS19 HAUS1 CFL2 SEC13 VCPIP1 UNC45A PEBP1 ARL6IP4 POR AKAP10 GOLT1B SPRYD7 ATAD3B IKBKG KRR1 MYH8 RANBP2 CSTF2 TIMMDC1 MRPS35 TMEM43 CDK1 IDI1 FLNB PDCD6 STX8 DNAJA3 TSEN2 RUVBL1 ASAH1 B3GALT6 MPHOSPH10 STAT1 MYO5A HMOX1 LARP4 THTPA PSMA6 NUDC RIF1 TMEM165 NUP85 SMU1 MXRA7 COX7A2 ATIC HNRNPD KLC4 CUL3 PYGB SFT2D2 UCHL3 CPSF7 PLXNB2 EHD3 ELAVL1 ACBD3 HLTF SNRPA PUM1 H1-10 SF3A2 RBM3 PPP4C MYO18A TAF15 TFG RPS13 MRPL12 MYBBP1A OPA1 MCM4 PLOD2 ENY2 SMARCAD1 ALDH9A1 SUPT7L GFPT1 HSP90AB1 PGAM5 CS ABLIM1 EMC2 TARDBP ACSL1 RPL5 DNAJB12 UBXN1 NUP188 ARPC4 CEP170 XPO5 CDK2 FUNDC2 PSMA1 PRMT1 GPD2 AFG3L2 PRDX5 SNW1 ATP6V1H SYCP2L DDX47 COA3 KRT27 TMED4 DARS2 PPIA CAPN1 ALOX12B RPL10A POLA1 TCP1 PDHB TOMM7 MRPL55 TGM1 SF3A1 TTC27 GNL3L EIF2B4 AIFM1 GART GLA MDN1 RPS15 TOMM34 CFTR NOA1 RDH14 BPNT1 PPA2 UBXN6 HNRNPAB DDX39A IGBP1 CSRP2 SAP18 RNF181 DDX21 ARMCX3 GRSF1 SDF2L1 TPR NDUFB10 AGK DCAF7 AP3D1 ACTR1B TMOD2 MRPS28 HSD17B11 TRMT10C MTCH1 PSMA5 PTPMT1 TDP2 RAB5C PSMC4 TBC1D22B PRIM2 RPS28 MRPS26 TRMT1L DAZAP1 CD81 GPX8 SRSF7 ANAPC10 KPNA4 TUBB ZW10 ECHS1 AASS RARS1 CPNE1 NAP1L4 ATXN10 ORC5 UQCRFS1 MED6 DUSP9 AHSA1 MAN1A1 DAD1 MYO1D UQCRC1 CCDC6 ATP6V1E1 REEP5 MSTO1 SPC24 IFT52 ACTG2 DCAKD BRD4 IDH3G EMC6 NAP1L1 PARVB PDCD5 RAB6A PRPF6 TSR3 IRF2BP1 NUFIP2 RPL9 ATP5F1B FUS CCDC50 SCARB2 RARS2 DHRS7 EIF4G3 NTPCR EZR NDUFB11 TBCD TXLNA GSTK1 TBCA SRPRB HSDL2 DDX18 BTF3 GNG5 IRS4 GAPDH JMJD7 ZNF207 INTS3 NOL11 BZW2 RFC2 RPL37 COX7A2L ANXA7 RAD23B NACA PSMD3 SUGP1 NUDT5 PDLIM5 RAB32 P4HB DCXR CNP MTHFD2 EPRS1 RRP1 TIPIN UBE2L3 KRT6A SNRPA1 PRRC2C NOMO2 PFDN2 PTCD3 GMPPB ACAT1 SMC1A EXOC3 MTMR14 UBE2V2 JAM3 HNRNPA0 NDE1 IVD UBA2 NUP93 CUL2 ADRM1 EIF3B HAX1 RPS3A TOM1 ALDH7A1 CAST RPL6 SNRPB2 NDUFS3 HSD17B8 PRKCSH CHCHD3 MTHFD1 MAP1S MRFAP1 NUP153 RPL28 EIF4G1 BLVRA CTNNB1 MRPS24 LIN7C RHOT2 ARL10 DNM1L PAIP2 IQGAP1 SSBP1 NOL12 RPL36 ACSL4 ACAT2 VTI1B RFC3 SLC66A1 RAB21 SART1 TMED1 EIF5B RSL1D1 LYN RAB14 DMAP1 RBM4 MRPS15 CTNNBL1 HADHB AUP1 GOLPH3 MOGS HNRNPF EIF5 SHCBP1 HYPK MTHFD1L ERP44 KRT23 BRAT1 FAM50A TOMM40 GNAI2 EIF2S2 JAGN1 ALYREF MRPL13 RAVER1 RPS16 KRT8 PRDX3 H2BC1 NDUFV1 MRPL46 MAGEF1 MRPS17 PPP3CC UBE2K ASPSCR1 PRMT5 SUCLG2 COPG1 FKBP3 LBR TOMM22 ZC3H18 ILF3 SGTB ENAH ITPK1 PFKFB3 MORF4L2 CXADR TMED2 SEC11A ATXN2L DNM2 RPS6 KRT77 MPST SMARCC1 ATP5PO MTR SRSF1 UBA1 NUDT10 CFL1 DNTTIP1 CNOT1 VIPAS39 WARS1 COPS8 UBE4B BIRC2 TBCB REXO2 PTBP1 LUZP1 EIF3E EXO1 PSMD2 NDUFAF4 MYO1C IQCB1 SYNJ2BP MKRN2 PHF5A RPS8 PIGU PDCD10 COPS4 HK1 ARMC8 STMN1 HUWE1 DARS1 HTATSF1 IRF3 RPL22 SLC7A1 NPEPPS DNAJB2 CEP43 ACADVL FABP5 WBP11 SEH1L NOB1 MCM5 SAE1 PSMD12 SRSF6 DSG1 HACL2 NUCB1 TMPO ATP5MC1 SF3B2 PSMC2 SDF2 NDUFA5 ATP6V1F PPP1R8 SLC12A9 STXBP3 HK2 GSPT1 SCD ARL8A MLF2 STK24 ABCF3 KCMF1 ATOX1 PELO RO60 MTA2 KTI12 HYOU1 RPL15 PDF FKBP5 PM20D2 CGN MAPK3 ABCD3 ATP5F1A GCAT RPP25 ZNF593 CHMP4B NHERF2 PSMD7 MRPL28 IFT46 TAF9 SYNGR1 CAD COPE TPX2 ANXA2 TMX1 DR1 WIZ EXTL3 SCAMP4 EMC10 KRT2 TRPT1 RPL19 RYR3 CDH2 SERPINH1 NDUFA2 EWSR1 CCDC167 GSN MCAT ALDOC UBE2NL FOXRED2 PAICS RPN2 CKAP2 FIP1L1 HSPH1 SMC3 TIMM21 TFAM PSMD6 ZNHIT6 ACSL3 ARGLU1 LANCL1 MPRIP EMC8 ILF2 SASS6 DDB1 BAX GDI2 SFN STX3 MGARP SNAP29 PSMB7 RANBP1 HAUS6 DFFA VTA1 DNAJC11 RIC8A KHSRP NARS1 PCNA SIRT2 PSMD4 PHB2 RALY RFX2 FANCI TNPO1 CDK12 SLC25A10 MSN NOC4L FAM135A DCTN2 GLUD1 HNRNPA1 MAPKAPK2 RPL36AL XRN2 RPN1 NUMB TPM1 DNAJC19 GIGYF2 HBS1L MZT2B CDC42 SCARB1 ACTR3 SMARCE1 NUP155 MRPL11 ACP1 UBA52 NDUFB7 YES1 ATP2B1 WDR77 GOLIM4 RAB1A LMAN1 HSPBP1 ZDHHC8 ZNF638 KLF3 C1orf35 SLC3A2 IGF2R SPTLC2 YIPF4 CRTAP LMNA RBM22 RPL8 SMG9 ABCB10 PPP2R2C NDUFA7 VPS35 NSUN4 YWHAZ MAP2K1 CETN3 PDK3 CEP55 UPRT ARF3 PSMA3 RDH13 PMM2 DNAJB6 CALU LIMD1 SNRNP40 NDUFS2 DNAJC7 RPL35 SYNCRIP EXOC2 RBM26 DHCR7 ALDH1A2 TMOD1 CTSD CPNE3 MRPL50 PEX19 NDUFS6 XRCC5 TRAPPC5 FAHD2A OSGEP PSIP1 STUB1 UQCRB UBR5 MYH10 POLR3D HOOK1 VPS29 PCBP1 EI24 TMEM97 UQCRQ EIF4A3 SLC25A18 TUBB6 PRPF3 CAT FAR1 TK1 CKAP5 SND1 DNAJA1 FBLL1 RAB31 DDRGK1 RPL11 KRT80 TSPAN6 HRNR SNRNP70 ARF5 ADNP VPS52 ERC1 NSUN2 ACAD11 OXA1L POLR2H SVIL IMMT FKBP4 RPLP2 TRMT112 TSLIG3A ACSM1 CALML5 DLGAP5 MSH6 CNDP2 ABCF1 RAB35 AGPS DVL2 CHD1L RNASEH2C VPS4A GSDMA SERPINB12 ULBP3 NOLC1 COPS7A SRRT LMNB1 DLD EIF2S1 NOP9 RTN4 FSAF1 SNRPE GADD45GIP1 BCLAF1 SFSWAP EIF4E2 XRN1 TP53BP2 MDH1 TSLIG2 LIG3 JMY VPS33A EIF3CL DDT DNAJB11 PML CLTA ARFIP2 CD2AP CCDC86 EIF3I PTMA PRORP SCO1 MAP4 MRPS9 NEXN FAM184B ANAPC7 METTL17 TAGLN2 POLR2C POLR1E DOCK7 EMC3 TMEM33 TMED10 STK4 AK2 PTPN14 ZC3HAV1 TOMM20 RALB CLPX RPS2 CHD3 C11orf58 RPL3 KRT17 DCTN1 MT-CO2 WDR6 FOXK2 FADS1 PPP2CB RPL27A NDUFA13 RNF185 COX4I1 PICALM G3BP1 GTF2E2 WDR3 CANX HIRIP3 TSSC4 TMEM41A CHMP2A CDK6 CCT2 ATRIP THOC6 TMCO1 KRT25 RPL18 CDC45 AGL PPM1F DHODH PSMD1 CADM1 CSNK2A1 CDC27 TFB2M NES DYNLRB1 CYLD COQ5 SLC25A1 LYZ CIB1 ARFGAP2 CSNK2A2 TPM3 KRT6B MATR3 SYMPK GPS1 TTC4 MOB4 PQBP1 VDAC1 ATP6V1G1 ALDH3A2 CKB KLC1 MED23 PNO1 ATP5ME EIF3L ADAR PKP2 CREBRF ARPC1A STX4 HS2ST1 TTC1 SMARCA4 VAMP3 VAMP2 RFC5 KRT18

Column: mbc-33-ar62-s007.xlsx-Run9-Gene_Symbol; mbc-33-ar62-s007.xlsx-All_Genes-Run_9
Caption: Click here for additional data file
Genes (966): NME4 SRRM2 HUWE1 EIF3K NDUFA5 SNRNP40 DERL1 NTPCR JUP CPNE1 CALML5 MYH9 AMZ2 RPS14 PHF5A VPS35 RRM2 LAMTOR3 RPL13 PFKL SMARCA4 CCT3 DDX19B GGCT RBM39 ABCE1 EEF1E1 FBXO31 FLNA THBS1 TMEM33 CSE1L DARS1 GAPDH WTAP MRPS9 ATP1A1 EIF2B4 RAE1 COPB2 ESYT1 IGBP1 NCAPG2 HNRNPM VEZT XRCC6 AZGP1 DHRS2 OGFR KRT78 CCT7 ITPA PGAM5 TOP2A PPM1F PSMA4 RPL24 CSTF3 SURF4 SNRPC DSP MFAP1 POLD3 CUL4B IARS2 ZC3H18 TRIP13 PSMD9 DYNLRB1 SLC35B2 B3GAT3 ATP5PD ENO2 SLC7A5 AASS WDR91 SMARCC2 DHX30 CWC25 ATP5IF1 PPIL1 CLPTM1 SFPQ NEU1 PRRC2C FOXG1 SEC61A1 PPP2CB MTHFD2 AP2M1 DNAJA3 GCDH TARS2 PANK4 PLOD3 CCT2 BSG LRP1 MAGED2 MYBBP1A KRT80 PRPF19 IDH2 LANCL1 RPLP2 SSR3 TNPO1 RPL30 CCT6A LARP1 PKP1 COPS4 NUP205 PGM1 DDA1 LDHB KRT6B HNRNPL DYNC1LI1 LDHA RER1 RBBP4 DCD H1-4 SEC22B RPL19 SYNJ2BP TAGLN2 DNAJB12 ANP32A IRS4 AP3B1 WDR1 PSMD1 TP53RK AMOT FXR1 ENDOD1 SNX2 BCS1L PPP2R1A PPP2CA RPS18 HSPE1 RBMX SAR1A MYO1C SHMT2 TUBGCP6 PNN ACO1 TLN1 ARF4 CHEK1 PDK3 FBL SF3A3 FBXO21 RAB3IL1 SNRPD1 SFXN1 TKT SIRT3 THEM6 PRPSAP1 PSMB1 OAT EEF1D TUBA1C ACOT9 CUL1 MMS19 RPS2 HSPA4L CTSD MT-CO2 TRIM28 HSPB1 RPS15A SGTA CAP1 GARRE1 PCMTD1 ARHGEF11 UBA52 EEF1B2 ENAH DNM2 KDELR2 RRBP1 RUVBL1 PSAP DHX36 DDX18 SERBP1 SCAMP2 OSBPL9 NDUFA9 RBM17 DHCR24 SLC25A3 CTBP2 PSMD3 KRT14 PPM1L THADA THOC2 HIP1R SCD PGK1 F5 PLOD2 SYNCRIP COXFA4 RSL1D1 RHOT1 PSMD8 HAX1 VPS33A PRPF40A AAMP RPS10 HRNR TMEM161B PPP1R7 DOCK7 RPL10 CIRSR MDN1 NDUFS2 TFIP11 RPS5 MAGOH PRDX6 KRT77 FERMT3 SPECC1 TUBA1A DHX9 SNRPB2 LUC7L2 SRSF2 ZCCHC17 ATP5F1A HK1 GMPPB RPLP0 RPN2 USP24 HADHA CAT DHCR7 FANCD2 PSMD12 CLTA EI24 SMC4 SYNGR2 RPS12 CFTR PRDX1 U2AF2 PGM3 SNRPD2 RPL22 CDK2 SUDS3 RPS6KA2 EIF3A ATP12A PRPF6 CDC27 SMARCE1 TUBGCP2 MTHFD1L AKAP8L RBM25 CDK1 RNF41 CDC5L PRMT1 PPP1R12A C1QBP VIM CUL2 IDE HNRNPK RSAD1 ALYREF TFAM TUBB MCMBP WDR11 PDIA3 MBOAT7 NAMPT SNRPB GRWD1 CAPRIN1 ATP5PO PRMT5 CUL5 SRSF1 HSPA8 ERGIC1 BUB3 SAP18 RPS28 UGGT1 KCTD5 DCTN1 HNRNPA3 YWHAB DNAJB6 CDK12 CTNND1 LRRFIP1 EBNA1BP2 NUFIP2 TCOF1 RPS16 ARF3 KRT9 SUCLA2 PLXNB2 HSPA5 SEC31A C19orf53 ACTB ATP6V1H MCM4 OSGEP PSMD6 ANP32E ATP6AP2 HSPA4 SNRPA1 NCBP2 WNK1 USP7 PLK1 DLAT TSLIG3A LAP3 DNAJA2 CYB5R3 GIGYF2 NCLN GRPEL1 GTF2I RPL27 SF3B2 MTSS2 EHD4 TGM2 C8orf33 LRPAP1 PSMC6 SCYL1 KRT17 SRP14 BCAP31 EIF5B PITPNB TSPO PPP3CA PFDN2 FAF2 TMT1B DYNC1H1 HSPG2 RPL7 TUBGCP3 TP53BP2 ACLY SUB1 PSMA7 CCT5 ARID1A CASP14 KRT5 LRRC59 XIAP TRAPPC5 ATP2A2 PCMT1 RAB14 SCD5 QPCTL NDUFS3 HNRNPA1 PSMD11 ATP5F1B DIAPH1 KRT10 HSD17B12 LPGAT1 DNAJC3 DDX1 TRAM1 HBD EXT2 TRAPPC2L ABCF2 NIPBL TAF15 MCM5 HSP90B1 RPS13 RPL18A CDK5 PRPF8 SAMHD1 CNP SCAMP3 CDK4 ACTL6A TNRC6B KCMF1 IDH1 IPO9 TIMM50 PSMC5 PRPS2 TUBB1 ARL6IP1 MRPS2 IMPDH2 HSD17B4 RAF1 SEPTIN7 YWHAZ MTHFD1 DHRS4 RPS9 SFN PDHA1 PXMP2 MRPS27 FLNB MRPS17 PRDX2 POLR2E ITIH2 PSMC4 HTATSF1 EDC3 DNAJC7 EEF1G EIF3L RRM1 SMARCD2 EIF2S1 TMEM41B SLC3A2 NAP1L4 CAD TUBA4A SPTBN1 AGPS RPS11 KCTD3 LUC7L3 MEMO1 SF3A1 PSMC3 LYAR KRT16 SLC1A5 TMEM115 EPPK1 ILF3 SF3B1 COPG1 NIPSNAP1 AGPAT4 HNRNPC RCN2 ACTR3 DNAJB2 GPATCH8 BYSL PSMD14 PABPN1 ADRM1 REEP1 MRPS22 TLN2 ENO1 RPS6 PGRMC1 FLNC RPL8 COPA GANAB ANXA7 PRDX3 IGF2BP1 ALDH1L1 HSD17B11 XPO7 APOL2 TNRC6A IARS1 GPHN RAB5C PSMD5 MDH2 PCNA NCAPH CANX TUFM RPL10A PCMTD2 PDCD6 CPSF6 AIMP1 RAB10 DAP3 PDIA6 SRP68 AKAP8 NSUN2 CTBP1 SSBP1 HYOU1 PKLR PA2G4 NONO DPM1 CAMK2G PAICS XPO1 HSP90AB1 SEC23IP KPNB1 YWHAG EIF3I RFC4 VBP1 PRRC1 SRRM1 DDOST RPSA EWSR1 PFAS HNRNPH2 TRIM32 SRSF7 BOP1 RAB1A STUB1 USP9X NOP2 IPO5 ACSL3 YWHAE UBR4 PHB1 MTREX MCM3 SRSF9 ERP44 EFTUD2 TXNDC5 DDX21 CCT4 F13A1 TMEM41A DPYSL2 PSMD13 GNB1 DDX46 PCBP1 NUDC CPSF7 RPL35A KRT74 RPL31 CHERP TUBB6 RPL4 CLTC ACTR2 PTGES2 AUP1 H2AZ2 SEC24C SSB PDCD6IP WDR12 BAG2 HLTF ILF2 CTSZ LYPLAL1 CAPZA2 RPL15 UPF1 UBE3C CHLSN KARS1 CLPX PDHB NAA15 GLUD1 DDX39B ESRRA KRT13 RCC2 EIF4E2 CS MRPS23 MZT2B LCLAT1 RAB11A ATP6V1A YWHAQ SIGMAR1 GPS1 IPO4 CHPF2 HACL2 MYO1B PSMC1 EDC4 SEC23A ASS1 MSH6 CAMK2D SNRPG KRT6A SRPK1 CRNKL1 YARS1 TXN HNRNPH1 CTPS1 GEMIN4 GMPS CLTB KIF5B EEF2 SNRPA EXOSC6 EIF4A1 SKIC2 CARM1 GFPT1 CKAP4 OPA1 DPYSL5 ACADM RFC5 KRT2 SRM RPS19 SKP1 RANBP9 HK2 DLST GSTM3 WDR83 EIF3B RP9 COPE CAND1 TUBG1 AIMP2 SLC37A4 H2AC20 XRCC5 DNAJC10 SMC3 UCK2 RAP1B DDX17 RPL27A DDX3X KRT4 PSMB4 H1-3 SDF4 YBX1 RPL17 RPS8 CHP1 CMTM3 NBEAL2 GNL2 MSH2 RPL6 TUBGCP4 PCBP2 RPS4X EML4 MLLT1 ATP5F1C MAT2A NEK7 H2BC18 DPF2 NSF PLCG1 KCTD15 DSC1 RPS3 RPL14 EIF3E KPNA2 TARS1 COPB1 EIF2S3 EEF1A1 CWC15 HOMEZ TIMM44 PELO FSCN1 CTPS2 RPL5 KLHL22 C3 TRMT112 SCO2 KPNA4 SUN2 RDX UGDH VTI1B VASP EIF4A3 CDK9 KHSRP SND1 PYGL NPEPPS XPOT DCTN2 RPL3 HNRNPA2B1 FLG2 FEN1 ESYT2 VPS4A DIS3 FASN PSMA1 H1-10 G6PD GART NUP93 ANO8 DCAF5 P4HB CACYBP MORC2 NDUFAF4 PYGB WDTC1 SNX27 AHCY PDHX VDAC1 AIFM1 HNRNPUL1 SF3B3 KAZN CFL1 PUF60 MCM7 HSDL2 SEC23B RAB11FIP1 KHDRBS1 SEC16A ATXN2L DBT RPL26 TIPRL HSPA6 PPIE RFC3 EIF3H MTPAP MRPS31 RPS25 RBM12 AP2B1 DNAJA1 CSDE1 DDB1 DSG1 SEC61B RPL7A FARSA SNRNP70 PACSIN2 POLDIP2 EPRS1 RPL18 MCCC2 SRSF6 SMARCD1 TP53 UMPS SERPINH1 SMC2 ACACA CDKN2C RGPD3 MCM6 OGT DPYSL3 DDX6 RPS7 MAGED1 TFG RARS1 PSMC2 HSP90AA1 SLC25A17 HSPD1 TMEM43 KRT1 FADS1 FBLN1 KPRP SET DNAJB11 DHX15 RBM22 SNRNP200 PPIF SPTLC2 TIA1 DYNC1I2 SLC26A6 SNRPE NT5DC2 PPP1CB PHGDH GMPPA BAG6 PSMA5 WDR81 SHMT1 PABPC1 BCLAF1 STOML2 FARSB ARGLU1 FN1 RUVBL2 LMF2 TMPO TEX10 DDX41 RPS21 EZR PPP2R2A RPL28 TCP1 TBCD MCM2 HSPA9 RSRC2 ALDH1B1 MOGS HSPH1 CDKN2A ACOT8 RPS3A PPIA STT3A AP2A1 FUS SLC25A6 APOB A2M IPO7 TUBB4B AHSA1 CUL3 GALK1 CCT8 DCAF12 RPN1 XPNPEP3 SPTAN1 UBA1 TGM3 APOE MSN CSTA LMNB1 NPM1 UBAP2L RPL23 CD2AP XRN2 SLC27A4 RPL23A ASNS NCAPG IGF2BP3 EIF3F RPL34 NUP210 TRIM21 SMC1A RAD50 POLR1C MAP4K4 SMARCC1 ARG1 XRN1 HSPA2 KLC1 PARK7 DNM1L SIRT2 TUBB2B RPS20 MAPK1 RPL12 PSMD2 PKM PPP1CA LARS1 PHB2 LSM5 RPL9 LPCAT1 GRB2 ALDOA IDH3B SSRP1 PRDX4 RPL21 UBR5 EIF3C RSU1 MYL9 PSPC1 STK4 ALDH9A1 NUCLEOLIN ERH MTDH VCP MYCBP2 EMD IHH VDAC2 PGD PRKDC TECR ARL6IP4 SF1 RELCH DDX5 HNRNPF THRAP3 MRPL13 HNRNPU
